Paper: PMC10818064 (part 3 of 3)
Source: Rummagene, which extracts columns of genes from supplementary tables. Genes are given as human symbols even where the study used another organism, and not in the table's order.

Column: JCB_202305087_TableS3.xlsx-HAX1_KO_HS-Gene_names
Genes (692): C1QBP, COX6B1, AASS, BCAT2, NME4, MRPL23, RAI14, UQCR10, NDUFAF1, RIDA, FOXRED1, PRXL2A, HAGH, ATP5F1A, FDXR, APOO, MRPL28, TFAM, SLC25A1, GM2A, AK3, MRPS15, LAP3, HSDL1, HCCS, RMDN1, LETMD1, YWHAQ, SCP2, ATP5PB, DNM1L, YWHAZ, COA7, MDH2, NT5DC2, IDH2, NDUFB8, COXFA4, ETFA, SFXN3, MRPS28, TXNDC12, DARS2, MRPS17, BCKDHA, AP2M1, COX15, MRPL37, ACSL1, ACSF3, MRPS9, RAB35, MARS2, FKBP8, CYB5R3, CKMT1A, MRPS6, MRPL4, TM9SF4, NFU1, MRPL9, EMC8, WARS2, IDE, RPUSD3, SDHA, ALDH3A2, TIMM50, SMIM12, UQCRC1, MRPS7, PXMP2, AFG3L2, FDX1, ARG2, PPOX, CYC1, FIS1, SOD2, COX7A2, COA3, COX4I1, NIPSNAP3A, IDH3G, CARS2, TOMM70, PPIB, RPS14, OCIAD2, DHODH, CMC1, ATP5PD, HADHB, YME1L1, NDUFS2, LAMC1, PRDX6, TMEM126A, UQCC1, IDH3B, YBEY, MRPL1, NIPSNAP1, PDHA1, CRYZ, TDRKH, MRPL21, MT-CO2, MRPS30, STOML2, TPI1, TSFM, TIMM29, DLST, TIMMDC1, MRPL30, MRPL16, MRPL39, TFB2M, CPOX, NDUFB10, MAPK1, PYCR2, PARP1, HK2, UQCRQ, VPS13A, AK2, NDUFB11, MYH10, ACTN1, NAXE, RPS15A, ECHS1, MOGS, MAVS, GTPBP10, CHCHD3, MRPL41, GPX1, P4HB, MRPS14, LETM1, TIMM9, RPL3, RDH13, MMUT, DLD, DNAJC11, PMPCB, SSBP1, ACAD9, PTPN11, MRPS27, ACOT13, AGK, ATP5ME, COMT, KGD4, MTCH2, PDK3, MTHFD2, RPL30, FASTKD4, CLPB, LARS2, ECI1, PIN4, POLDIP2, DNMT1, AGPAT5, GK2, COX11, SLC25A5, DHTKD1, POR, PARS2, TIMCC, MRPS10, BRI3BP, TIMM13, CCDC51, NDUFS5, MCCC2, COQ6, MRPS34, TRNT1, HIBADH, ABHD10, COQ8A, TFRC, LMAN1, HSPD1, CYB5R1, OGT, MTHFD1, PRDX1, MRPL46, METTL17, VDAC3, COX5A, SCO2, ABCD3, L2HGDH, KYAT3, QRSL1, GPD2, ACAA2, CDK1, DNAJA3, GRPEL2, AIFM1, NDUFS1, HADHA, SUCLG2, TMEM223, HSPE1, RPLP2, RPL10A, TMBIM6, TIMM8B, RPL15, MCAT, CISD2, FLAD1, MRPL19, NDUFA7, PITRM1, PHB1, PGK1, BCKDHB, FECH, RPS3, ALDH6A1, CHCHD4, SPTLC2, EXOG, MRPS2, NDUFB1, MRPL22, FASTKD1, MRPL55, HK1, MFF, ALDH9A1, COX6C, MRPL34, NDUFV2, VDAC1, COX7A2L, GHITM, MRPL44, NDUFAB1, NDUFS8, FASTKD2, GRSF1, MRPS18C, RMDN3, UQCRC2, UQCC2, OGDH, RPL18A, VAT1, MRPS23, MRPL12, EMC2, ALDH4A1, ENO1, NDUFA8, PCK2, ISCU, PRORP, RPL6, LYPLA1, ECSIT, RPS18, SUCLG1, NDUFS6, MIX23, HIBCH, NDUFB4, OXA1L, YWHAE, CLIC4, UBA1, BOLA3, TOMM40, RTN4IP1, NDUFB7, GATB, NLN, MTX3, NDUFA13, COX5B, SAMM50, TOMM34, VDAC2, OCIAD1, SLC25A13, ACADSB, CLTC, TST, NNT, HINT2, GOT2, MPC2, RHOT1, HSD17B8, TAMM41, GADD45GIP1, PPA2, ERAL1, MRPL24, EPRS1, TMX2, TMEM70, MPV17, MRPS18B, TFB1M, SFXN4, ME2, MRPL17, ETFDH, STAT3, TOMM22, FAHD1, MFN1, SLC25A15, ASAH1, CANX, MCCC1, AKAP1, SLC25A24, MTFP1, IDH3A, RPN2, RUVBL2, BAK1, COA4, PCCA, HSP90B1, MRPL2, CLIC1, TIMM8A, PARK7, SRC, MTARC2, MARCHF5, TIMM17B, RPL8, VIM, MTX2, MRPS25, NDUFA10, GRHPR, AUH, TXN2, RPL5, COMTD1, DUT, DNAJA1, SARM1, PRDX2, PHB2, PCMT1, RCN2, OMA1, ARMCX2, SLC25A4, HDHD5, ATIC, SCCPDH, FKBP4, DAP3, PTGES2, TYMS, TXNRD2, ACAT1, NDUFA5, ECI2, DDX28, SHMT2, DTYMK, MFN2, CHCHD1, MTCH1, UQCRB, MTHFD1L, NUBPL, ALDH7A1, ATP5F1D, TOMM5, RPL10, MIPEP, TEFM, SLC25A10, PDK1, MGME1, PGRMC2, MRM3, PMPCA, MRPL20, FH, PNPT1, BCKDK, NDUFS4, SMDT1, HSP90AB1, GFM1, NUDT19, ABCE1, ACSS1, MRPL42, ATP5F1B, FAHD2B, MRPL58, ASS1, ATP5MG, NDUFS3, ACSL3, DNMT3A, NARS2, MACROD1, MRPL54, MCU, DBT, TPP1, DMAC1, P4HA1, HSD17B10, PTPMT1, PISD, GOLPH3, PKM, MRPL40, MRPS33, CALR, NDUFV3, CLPX, MRPL47, FKBP11, ATPAF1, HSPA5, PSAP, ABCF2, HADH, PPIF, MRPS26, NLRX1, MRPL38, ABAT, SLC25A20, MRPS35, NDUFC2, GRPEL1, IVD, PTRH2, NDUFV1, GCSH, BSG, ATP5PO, SLC27A2, HSDL2, MICU1, NDUFA12, FHL1, FKBP10, VWA8, SCO1, NDUFB6, TOMM7, MRPS11, PYCR1, OXCT1, TACO1, PAICS, MRPL45, CPT2, SLC25A6, PDF, ACAA1, PTGR3, ALDH5A1, MRPS24, MRPL3, NDUFAF4, ATP5MF, MRPL53, IBA57, ARMCX3, ALDH1B1, HNRNPK, ATP5F1C, MRPS5, SRBD1, MRPS16, PC, MRPL43, GPAM, TRMU, ATP6V1A, PUS1, SLIRP, ATP5PF, HSPA8, LRRC59, ECH1, GCDH, NDUFAF3, DHRS7B, MMAB, SQOR, FEN1, MRPL50, DCAKD, ALDH18A1, PRDX3, DNAJC19, TUBB, LRPPRC, APEX1, XPNPEP3, YRDC, HYOU1, MRPL27, TRAP1, EXD2, LONP1, COASY, RPSA, DLAT, SPCS2, EARS2, MGST3, TIMM10, ELAC2, MT-ND5, POLRMT, PRDX4, PARL, SND1, KRAS, COA6, GSR, PRDX5, ACLY, MT-ATP8, NDUFS7, FASTKD5, KARS1, TRIAP1, HSPA9, MTPAP, AP2B1, FXN, SLC25A19, BPHL, ATAD3B, IMMT, MTARC1, HTRA2, MRPL33, MRPS22, SARS2, CYB5A, FTL, GCAT, NFS1, MYH9, LSS, ACSM3, OAT, PLS3, BAG2, MICU2, THNSL1, TUFM, ACADVL, ATAD1, TRMT10C, GPT2, PGAM5, CNP, PDIA3, TMTC3, SLC25A22, SPG7, PPP1CC, HACL2, COQ8B, EEF1G, MRPS18A, GLRX5, GFM2, COQ9, SLC25A16, CISD1, PDE12, CLPP, ETFB, MRPL13, SFXN2, NDUFA3, MLEC, BCS1L, CS, SUPV3L1, MRPL14, HARS2, RHOT2, MT-ND1, AARS2, SLC25A11, TOMM20, RHOA, LIG3, PDHB, RPS9, GLS, MT-ND4, SDHB, ACO2, RDH14, PTCD1, ACADM, MTX1, LACTB2, NDUFA9, OPA1, SPART, APOOL, IARS2, MRPL15, ENDOG, ARMC10, ABCB10, GSTK1, MRPL11, ATAD3A, SLC25A3, PTCD3, MRPL49, CYB5B, NDUFA11, MRPL10, GLDC, DCXR, ALDH2, NDUFA2, AK4, DHX30, MT-CO1, YARS2, ACSL4, MRRF, TARS2, TIMM44, NDUFB9, NIPSNAP2, FAM162A, PAM16, BAX, RPS8, TMEM65, CYCS, SLC25A12, NME2, MGST1, MPST, FTH1, GAPDH, MRPS31, LYRM7, C8orf82, DIABLO, UQCRH, SFXN1, VARS1, TRABD, NADK2, SUCLA2, TMEM177, SDHC, PDHX, NDUFA6, RACK1, VARS2, ACOT9, CDK5RAP1, ABCB7, NDUFAF2, BCL2L13

Column: JCB_202305087_TableS4.xlsx-CLPB_WT_IP-Gene_names
Genes (322): TAMM41, FASTKD3, ATP5F1B, TIMM8B, MRPL37, MRPL39, MRPL30, TIMM21, COX6B1, CLPP, MRPL2, ECI2, FASTKD2, MRPL51, ELAC2, GTPBP6, MRPL34, PDHA1, HSD17B10, AUH, MRPS23, NDUFS8, MRPS2, NDUFS5, MRPS18B, MRPL44, NDUFS7, IMMT, NDUFA7, MRPS6, MRPL54, ERAL1, RPL30, MRPL47, TTC19, RUVBL2, PDK2, HSDL2, RPUSD4, TEFM, CLPB, MRPS34, MRPL10, TUBB, EPRS1, NDUFS1, FASTKD1, MRPL35, CHCHD1, HSP90AB1, GAPDH, PDK3, VDAC3, RPL3, NFS1, SSBP1, CKMT1A, UQCRH, PHB2, TFB1M, ATAD3B, POLDIP2, RPS8, MRPS10, MRPL4, IARS2, EMC8, MRPL41, HADHA, MRPL49, YWHAE, RPL6, MRPL48, DBT, MRPS28, RPS3, HSPA5, C1QBP, MRPL16, CISD3, ATP5F1C, AP2M1, MRPL1, MTIF3, MRPS25, GRSF1, MRPL13, TUFM, HSPA9, METTL17, TRUB2, SLC25A1, YME1L1, MRPL12, MRPL40, APEX1, PNPT1, RBFA, SCO1, RPS15A, YARS2, OAT, MRPS33, KARS1, BRI3BP, VWA8, PTCD3, NDUFAF2, MRPL53, DAP3, MRPL20, MRPL45, TIMCC, RMDN3, RCN2, HSPE1, MRPS5, DNMT1, ABCD3, GUF1, GTPBP8, MALSU1, MTHFD1L, COX6C, TIMM50, CYC1, MRPS9, NIPSNAP2, POLRMT, ATAD1, STOML2, DARS2, HARS2, MRRF, MRPL22, RPUSD3, NOA1, NME4, TIMM8A, TFB2M, CDK1, NGRN, MDH2, GADD45GIP1, PDHB, TOMM70, NDUFV2, MRPL9, PARP1, HAX1, NDUFS2, BCKDK, ATP5F1A, NDUFS3, NDUFB4, MRPS14, MRPS12, DNAJC19, TIMM23, MTG1, DLAT, RDH13, FECH, MRPL15, AFG3L2, SLC25A3, RPS14, NDUFS6, MRPL28, MRPS35, RPL34, EEF1G, MRPL17, CNP, MRPS31, UQCRC1, ALDH18A1, OGDH, MRPL42, LONP1, RPL18A, MRPS18A, MRPL3, HSPD1, UQCC2, FASTKD4, RPS9, MTHFD2, RPL15, GTPBP10, NSUN4, MYH10, FEN1, OPA1, METTL15, UQCRC2, VDAC1, NDUFA2, RPL35A, HSP90B1, PDK1, TOMM40, MRPL24, RPSA, TRAP1, NDUFAB1, NDUFA5, MRM3, CDK5RAP1, MRPS22, NT5DC2, HNRNPK, CANX, TOMM22, DNAJA3, COX5B, DHX30, MRPL50, PRDX3, TIMM13, LRRC59, POLG, PTCD2, COX4I1, SLIRP, LRPPRC, CS, COX5A, CLPX, MRPL14, PRDX1, PTCD1, NDUFV1, MRPL38, SLC25A5, MCAT, MRPL27, NDUFA8, VIM, PTRH2, RACK1, SND1, MRPS7, PRDX4, PPIB, MRPS17, CALR, PAM16, DDX28, HADHB, TXNDC12, TRMT10C, OCIAD1, ENDOG, MRM2, VARS1, MTPAP, RPN2, MLEC, VDAC2, DNAJA1, MRPL23, MRM1, PRORP, TFAM, HSPA8, MICU1, HTRA2, MRPL55, MRPL21, MRPL58, MRPL19, FASTKD5, MRPL18, RPLP2, DLST, ATAD3A, RPL5, AIFM1, SARS2, PGAM5, MRPL32, MRPS16, NIPSNAP1, MRPL33, PUS1, MTERF3, UQCRB, VARS2, MT-CO2, MRPS26, LETMD1, COA5, NLRX1, MRPS15, MRPS18C, PHB1, ACADVL, MRPS11, ECH1, RCC1L, MRPL11, SUPV3L1, MRPL43, RPL10, NDUFA9, SHMT2, RPL10A, NDUFA12, MICU2, SCO2, MTFMT, MRPS24, RPS18, MRPS21, RPL8, PPP1CC, MRPL46, PRDX2, MRPS30, DIABLO, MRPS27

Column: JCB_202305087_TableS4.xlsx-CLPB_WA_IP-Gene_names
Genes (439): TOMM70, MRPL15, MRPL44, MRPL48, MRPL51, TRMU, SLC25A6, MOGS, MRPL1, SPCS2, PRDX3, PARL, TIMM17B, MARCHF2, AP2B1, RPL15, NDUFA11, HCCS, MICU1, MYH10, NFS1, RPL18A, DARS2, ACP6, AIFM1, RPUSD4, UQCC2, UQCRQ, NDUFB4, YME1L1, TUBB, LETM1, DNAJA1, ATAD3A, TIMM29, COA7, RCC1L, MRPL55, MTIF3, GFER, EXD2, TARS2, TXNDC12, MRPL3, SLIRP, LONP1, MGST3, AUH, TTC19, DAP3, STOML2, NIPSNAP1, OAT, DDX28, CHCHD1, MRPS12, MRPL18, TIMM17A, IBA57, PDK3, PTCD1, RHOT1, NDUFS1, NNT, TIMM44, MTCH1, WARS2, NDUFAF4, NDUFS8, ELAC2, ENDOG, LRRC59, LETMD1, NDUFA6, PARP1, MRPS6, HNRNPK, CPOX, ATAD1, MPV17L2, RAB11FIP5, RACK1, HSP90B1, MRPS25, CHCHD3, POLRMT, MTFMT, POLDIP2, PRDX1, MRPL20, NDUFA5, SUPV3L1, CLPX, COX4I1, ATP5F1C, MRPL22, NSUN4, EMC2, PDIA3, DLST, PDK1, NDUFA7, CISD2, NDUFA9, MTHFD1L, TIMM50, TRAP1, UQCRB, DNAJA3, ATP5MF, MRPL24, SERAC1, FAM162A, NDUFS4, MTCH2, CLPB, RPL35A, PAM16, MTFR1L, TFAM, RPL8, PYCR2, TRUB2, PHB2, ACAT1, RPS8, RHOA, OGDH, KARS1, METTL15, MT-CO2, MRPL19, HSPD1, DIABLO, MRPL42, CYCS, HADHA, VARS1, UQCRC2, SDHA, RPL5, RPN2, PRELID1, MRPL54, MRPL2, MRPL11, MRPS15, RARS2, MRPS10, SLC25A5, SLC30A9, COX6B1, PTCD2, LRPPRC, EMC8, GPD2, SCO2, MRPS26, MRPS31, CYC1, ATP5PO, CKMT1A, RPL10A, COA5, SND1, ERAL1, AK2, TMTC3, MRPL23, RPS15A, FKBP8, NDUFB10, PDE12, OCIAD1, TUFM, NDUFV2, POLG, MALSU1, MRPL37, RBFA, ATAD3B, MRPL50, NDUFS3, MRRF, MRPL28, MRM1, MRPS2, TEFM, FECH, CDK5RAP1, CS, FASTKD2, SCO1, RPLP2, FOXRED1, FASTKD4, APOO, RPUSD3, MRPL40, PDHB, TRABD, RMDN3, BCKDK, MCAT, P4HB, MRPL30, UQCRH, YWHAE, NDUFA13, MRM3, NDUFB7, PHB1, GPX4, NDUFS7, SAMM50, MRPL52, MRPS16, MPST, HSPA5, HARS2, COX17, GUF1, TOMM40, ETFA, MRPL47, NDUFV1, VIM, MRPS18C, TMEM177, MRPL49, NGRN, ACAD9, RPS9, SSBP1, GLDC, MRPL34, RPS14, MRPL46, MTIF2, HSP90AB1, FASTKD1, MRPS21, HSPA8, MRPS11, VDAC1, CISD1, ABCB7, SCCPDH, PPP1CC, COX5A, COX11, NME4, FTH1, UQCRC1, NDUFA2, HSPA9, PCMT1, MRPL41, MRPL57, MRPL27, MRPS18A, MDH2, MRPL35, MRPL13, SARS2, PGAM5, MMAB, CALR, GPX1, PUS1, MRPL16, BRI3BP, MLEC, RDH13, PPIB, PRDX5, IARS2, DNAJC19, PGS1, MRPS5, MRPS24, SHMT2, CLPP, MRPL4, MRPL9, MRPS18B, RPL30, MARCHF1, COX6C, MRPS22, MRPS23, TOMM20, MRPL38, COX7A2, TIMCC, NDUFAF2, CMC2, SLC25A10, TOMM22, PTRH2, TIMM21, TIMM9, ATP5F1A, NOA1, RPL6, IMMT, NLRX1, HADHB, VDAC3, VARS2, CDK1, NIPSNAP2, MRPL14, COX5B, RCN2, EEF1G, ALDH18A1, MRPS28, PRORP, DNMT1, PISD, NDUFA12, PDHA1, AGK, ABCD3, AFG3L2, CANX, RMND1, PMPCA, PNKD, MRPL43, GATC, APEX1, TIMM13, FASTKD3, GTPBP10, MRPL33, HSPE1, FTL, GTPBP8, MRPL10, MRPL45, RPSA, NDUFS5, SFXN1, MRPL17, PDK2, UQCR10, ATP5F1B, TRMT10C, MRPS35, ACADVL, TFB2M, PNPT1, SLC25A11, NDUFA8, NDUFB8, MRPL21, EXOG, MTERF3, MRPS17, TIMM8A, MRPL53, NDUFS6, SLC25A3, MRPS33, RPS3, VDAC2, NDUFS2, C1QBP, DLAT, NDUFAF3, ECH1, HAX1, MRPS34, OPA1, NDUFB9, MRPS14, MTHFD2, ADCK2, SLC27A2, FEN1, PTCD3, CNP, PRDX2, AP2M1, ATP5PB, PRDX4, PUSL1, RPL10, HSD17B10, GRSF1, USP30, TAMM41, DHX30, MRPS7, COXFA4, TIMM8B, NDUFA10, MRPS27, MTPAP, LACTB, MRPL58, YARS2, MRPS9, GAPDH, HSDL2, MRPL32, SLC25A1, MICU2, PDF, UQCC1, NDUFAB1, OXA1L, RPS18, METTL17, VWA8, HTRA2, RPL34, CCDC127, TFB1M, GATB, GADD45GIP1, MRPL12, MRPS30, GTPBP6, TMEM160, NDUFB1, GHITM, ACOT9, SLC25A13, HECW2, MRM2, NUDT19, NDUFB11, MRPL39, ALDH3A2, NT5DC2, RPL3

Column: JCB_202305087_TableS4.xlsx-CLPB_WB_IP-Gene_names
Genes (386): MRPL52, ACAD9, COX7C, TTC19, NT5DC2, MRPL19, ADCK2, PTRH2, TRUB2, NSUN4, NDUFB11, TRMT10C, TXNDC12, IARS2, FASTKD5, TOMM22, MTCH1, MRPL27, RPL15, RARS2, MCCC2, NIPSNAP2, HSP90B1, DNAJA3, MRPL48, MRPL16, TMEM11, PGAM5, CPOX, SNAP29, ERAL1, FKBP8, MTG1, TIMM8A, RDH13, OPA1, AP2M1, PAM16, NDUFA8, SLC30A9, CLPX, PTCD3, COA3, TIMM44, ALDH18A1, FASTKD1, MRPL4, MRPS2, CISD2, SLIRP, RPS14, MRPL44, SLC25A5, APOO, CNP, RPS3, PISD, PRDX2, SCO2, ATP5F1C, CYC1, SERAC1, ATP5F1A, MALSU1, MTIF3, MRPL38, PRDX4, MRPL24, OAT, CS, PTCD2, MRPS17, MARCHF1, MRPL23, SCO1, RACK1, ENDOG, WARS2, MCAT, RMDN3, HARS2, SHMT2, NDUFS5, MRPL1, MRPS33, NGRN, VDAC3, COX6A1, PTCD1, RPSA, TFAM, FEN1, CLPB, RPL10A, MRPL21, DHX30, TAMM41, CHCHD1, YME1L1, RPS18, MRPS18B, RMND1, MRPS34, MRPL42, DLST, TRAP1, DDX28, FASTKD2, COX6C, MRPS28, RPL3, SLC25A13, MRPL18, PDHX, MGST3, MRPL30, MRPL39, SARS2, MRPL45, VARS2, TUFM, PARL, COX5B, MRPS31, MRPL51, RPL34, TIMM21, MRPL20, RPL35A, COA5, NDUFS6, EXD2, ACADVL, TIMM50, CKMT1A, MRPS23, UQCRC1, HADHB, AUH, OCIAD2, METTL15, RCC1L, TIMMDC1, CISD3, MTX2, MRPS27, RPL18A, OCIAD1, C1QBP, MRPS22, NDUFB7, PNPT1, CHCHD4, PRDX3, FECH, GAPDH, DAP3, RBFA, TARS2, NIPSNAP1, DNAJA1, MICU1, MTX1, MRPS15, CYB5R1, MTERF3, TIMM13, HCCS, MRPS30, MRPL2, GTPBP10, HSPA9, VDAC1, STOML2, RPL8, UQCR10, ATAD3A, PDK1, NOA1, METTL17, DNAJC19, MRPL10, ATAD1, ELAC2, MRPS7, GRSF1, PMPCA, NDUFAF1, MICU2, SDHB, PHB1, CISD1, NDUFA10, HSDL2, AFG3L2, SUPV3L1, PDK2, TIMM10, ATAD3B, RPUSD3, CALR, PRDX1, ECI2, MRPS14, DBT, MTHFD1L, RPS15A, NDUFB10, MRPL47, HSPD1, MT-CO2, LETMD1, PDHA1, EMC2, MLEC, HSD17B10, MTHFD2, COX7A2, COX6B1, ARG1, MTIF2, NFS1, MRPL55, TIMM17B, MRPL32, MRPL15, AP2B1, MRPL40, MRPS12, GADD45GIP1, NDUFA13, PRORP, PYCR2, MRPS18C, MRPS21, NDUFAF2, MRPL17, MRPL28, TOMM40, MRPL34, UQCRC2, HSPA8, TOMM5, COX4I1, HSPA5, TIMCC, TFB1M, ECH1, AGK, AIFM1, VIM, NDUFB1, NDUFAF4, PHB2, SND1, GHITM, MRPS25, MRM3, RPN2, NDUFB4, MRPL35, NDUFV2, DLD, SLC25A3, RPS8, EPRS1, BCKDK, NME4, TIMM23, MTCH2, MRPL3, GTPBP6, NDUFAF3, EXOG, LYRM4, RPL6, HSP90AB1, RPLP2, MRPL57, COX5A, PUS1, TOMM70, CHCHD3, ATP5PB, NDUFA5, MRPL13, PUSL1, HTRA2, NDUFS8, GUF1, ATP5PO, COA4, MRRF, EEF1G, PDHB, UQCRB, LACTB, MRPL49, AKAP1, SSBP1, UQCRQ, SAMM50, RPUSD4, DIABLO, MRPL22, LETM1, MRPL14, CANX, MTPAP, MRPS35, HNRNPK, MRPL9, MCU, TIMM17A, SLC25A6, MOGS, PARP1, ABCD3, MRPS24, MRPL43, RPS9, MRPS26, MRPS10, MRPL11, MRPL12, DNAJC11, ATP5F1D, RPL10, TIMM29, TIMM8B, RPL30, MRPL33, DLAT, COX11, DARS2, VWA8, POLRMT, MRPL50, MRPS11, RPL5, NDUFS2, POLDIP2, PPIB, NLRX1, FASTKD3, MRPS16, HAX1, LRPPRC, FASTKD4, NDUFS1, MRPL37, COA7, SDHA, PDK3, LONP1, NDUFA9, ACOT9, LRRC59, MRPS9, TIMM9, SLC25A1, COX15, MRPL53, RCN2, YARS2, ATP5F1B, NDUFV1, HSPE1, MRPL41, MRPS5, MRPS18A, UQCC2, ACAT1, SLC25A10, IMMT, NDUFS3, SFXN1, MRPL46, UQCRH, MRPL58, HADHA, VDAC2, SPCS2, MDH2, GPD2, MRPS6

Column: JCB_202305087_TableS4.xlsx-STOML2_WT_IP_4hr-Gene_names
Genes (430): PARP1, SHMT2, UQCRC2, PDAP1, GTPBP10, MTERF3, SRSF3, HSDL2, STOML2, HNRNPL, NIPSNAP2, PYCR2, TRMT10C, RPL17, CCT2, MRPL39, MRPS22, MRPL2, RPS29, MTPAP, ECI2, CCT7, ACADVL, PTCD3, CHCHD1, MCAT, MRPS23, MRPL13, ATAD3A, RACK1, NFS1, NGRN, MRPL35, G3BP1, RPS18, MRPS25, YBX3, EIF3I, CNP, LETM1, RPL3, CHTOP, RPS15A, FECH, HARS2, SLC25A5, PTRH2, MRPS24, HSPD1, PRDX3, BCAP31, TXNDC12, CCT3, RPS20, DHX9, RPL15, RCC2, FUBP1, ENDOG, NME4, ECH1, EEF1G, HNRNPF, MATR3, MRPL3, DDX28, RPL35, MRPL41, SF1, HNRNPDL, SNRPD3, RPS17, HSPA8, GRSF1, RPL31, MRPL18, RPUSD4, DNAJA3, AP2B1, MRPL16, EEF1D, DBT, SDHA, MRPS18A, HNRNPA3, DAP3, EIF3J, ELAVL1, RALY, TFB1M, HSPA9, EIF3H, CKAP4, GADD45GIP1, MRPL49, WDR77, MRPL37, HSD17B10, SPTAN1, CARS2, MRRF, TOMM70, RBM14, RPS28, PGAM5, MRPL17, OSBPL8, HNRNPC, FASTKD1, NUCLEOLIN, RPL30, RPS3A, C1QBP, ROCK1, RPL23A, CLPB, DDX5, MRPL15, SEC61A1, YARS2, FASTKD3, RPS8, HADHB, ILF2, CCT5, DYNC1H1, PARL, H4C1, PDHA1, HDAC2, SRSF7, MTHFD1, SLC25A1, HNRNPUL2, PA2G4, MRPL46, AK2, RCN2, HSPA5, HDAC1, RPS11, PYCR1, FASTKD4, RPS24, HNRNPH1, MRPL9, WARS2, PHB2, PTCD1, RPLP2, SPTBN1, MRPL50, EIF3L, MRPL1, TRA2B, ATP5PO, HADHA, KIF11, MRPL12, DDX17, MRPL30, SNRPD2, SCO2, MRPL44, PNPT1, GHITM, HNRNPA2B1, MRPS10, LYRM4, MRPL19, MBD3, LRPPRC, OCIAD1, HNRNPH3, PSMD3, MRPL21, COX4I1, RBM8A, MRPS30, DCTN1, MALSU1, EIF4B, RPL13, FASTKD2, MTA2, RPL38, EIF3E, PCBP2, ADAR, FUS, CRYZ, PDHX, MRM3, UQCRC1, RPS5, RPL23, RPS2, UNC5C, MRPL20, STIP1, RPS16, FASTKD5, UQCRH, CCT4, SYNCRIP, TAMM41, NDUFA9, MRPL27, HSP90AB1, MRPS18B, SFPQ, RPS14, LONP1, COX5A, MRPS18C, RPL28, PEX14, RPS27, RPS25, RPS9, SEC63, RPL5, IQGAP1, HNRNPD, KHSRP, PDK3, CCT6A, MRPS33, H1-10, TRUB2, KCTD5, EIF3M, MRPS27, RPS12, MRPS9, MRPL54, EIF4E, MRPL53, HNRNPA0, TIMM50, MRPL24, MRPL22, RDH13, GAPDH, HSP90AA1, MARCKS, MRPL55, RMDN3, IRS4, MRPS34, SNRNP70, VDAC1, MRPL14, CYC1, EIF4G1, TFAM, AIFM1, MRPS5, RPL10A, MRPL11, HNRNPK, U2AF2, EIF2S2, METTL15, PRORP, ATP5F1A, SUPV3L1, BCKDK, ACTR1A, SNRPD1, EIF3G, MRPS31, ACOT9, CALU, MRPS17, RPL27, TARDBP, HSP90B1, KPRP, RPSA, FLNA, DDX39B, PCBP1, MTA1, PRDX1, DLAT, MTDH, RPS19, RPS7, NDUFS3, DCTN2, VCP, NOA1, LARP1, PRDX4, NONO, PLG, MRPL10, NIPSNAP1, ALYREF, ATAD1, PABPC1, YME1L1, HNRNPM, MRPS11, DIABLO, NT5DC2, EMD, EIF4A3, RPL37A, VIM, YBX1, ILF3, RPS3, MRPS6, RPN1, VAPA, NPM1, BCLAF1, RPS23, RPL29, CANX, SARS2, RPS15, TUFM, TPP2, MRPL47, MRPL45, MRPS7, RBBP4, NDUFS5, RPUSD3, EIF3D, MRPS28, ERH, MRPL28, PABPC4, PDIA6, MRPL43, MRPL51, RBFA, DARS2, NTPCR, GATAD2B, MRPL58, HNRNPU, SRSF9, HDLBP, MRPS15, CORO1C, LRRC59, SSBP1, MTHFD2, IGF2BP1, MTHFD1L, RCN1, AFG3L2, PDHB, MRPL42, VWA8, CALR, COA5, RPS6, NACA, SLIRP, MRPL23, MRPS26, ALDOA, RPS21, DNAJC19, MRPS14, MRPL32, SNRPA1, DHX30, PHB1, SNRPA, RPS4X, CISD3, EIF3A, THRAP3, RCC1L, NDUFA5, RPL8, KHDRBS1, SERBP1, RPL12, ACAD9, MRPS2, TRAP1, RBM3, ALDH18A1, MIA3, POLRMT, EIF3F, MRPS35, CSDE1, MRPL40, SRSF1, CCT8, IMMT, PRMT5, ERAL1, EIF3B, EIF3K, RPL6, MRPS21, PTBP1, MRPL48, FUBP3, CKMT1A, MRPS16, ATP5F1B, RBBP7, HAX1, TCP1, MDH2, HNRNPR, CS, ZRANB2, CLNS1A, MRPL4, SND1, ME2, GTF2I, MCM3, PTCD2, PSPC1, MRPS12, HNRNPAB, MRPL38

Column: JCB_202305087_TableS4.xlsx-STOML2_WT_IP_16hr-Gene_names
Genes (368): YARS2, SLC25A5, LACTB, TIMM13, PISD, GPD2, NDUFS6, RPS3, PRDX4, MRPL48, CBR4, ELAC2, ATP5PD, MRPL55, METTL8, AFG3L2, ACSF3, MRPL10, HCCS, MRPL3, RPS15A, MRPL46, FASTKD3, SLC25A13, AK2, NOA1, METTL15, NDUFS5, VIM, MRPL4, MRPS12, ABCB10, HSPA5, MRPS28, AKAP1, FASTKD5, MRPS35, RPL6, GHITM, AIFM1, MTHFD1L, SHMT2, RPL15, MRPL19, MTCH1, TIMM50, MRPL22, NT5DC2, MRPS5, LETM1, AGK, MRPL9, FASTKD1, CS, MTHFD2, CARS2, MTHFD1, TMEM160, POLRMT, PYCR2, MARCHF1, HSP90B1, MRPL24, MRPL30, TFB1M, GTPBP6, VDAC2, NDUFAF4, NDUFA8, MRPS18A, CNP, SLC25A1, TIMMDC1, MRPL42, OAT, VDAC1, NME4, C1QBP, RPL10A, RPS9, PTCD2, COX15, ATP5PO, DNAJC19, RPUSD4, ME2, EEF1G, MTX1, RPL10, RACK1, APOO, ACADVL, DNAJA3, MRPL32, MRPS10, COA5, NFS1, UQCRQ, MRPS21, MRPS22, FECH, MRPS2, PRORP, LETMD1, MRPS30, RPL30, COXFA4, PPIB, PYCR1, COX4I1, RBFA, OCIAD1, ATAD3A, MRPL34, SND1, MRPL14, MRPS7, LRRC59, MTX2, MRPL37, SLC25A11, MRPL39, PDIA3, MRPS33, CHCHD4, MRPL28, OCIAD2, MRPS17, TFB2M, MLEC, MT-CO3, AP2M1, RPS8, DLD, SDHA, ECH1, MRPS23, CHCHD3, MRPL49, HSDL2, DNAJA1, NDUFA6, PTCD1, MRPL43, RPLP2, NDUFA10, RPL8, BRI3BP, NIPSNAP2, PARL, ATP5F1B, TAMM41, PDK1, CYC1, RPSA, IDH2, DHODH, HSP90AB1, MYH10, NSUN4, MRPL17, HSPA8, MRPS18B, PHB1, MDH2, MTIF2, DHX30, ATAD3B, RPL5, HSD17B10, SUPV3L1, MRPL18, MTIF3, RPN2, MRPL41, HADHB, MRPL44, UQCRB, CLPX, TOMM70, AGPAT5, ACAT1, MRM1, PLGRKT, PNKD, NDUFB10, PTCD3, ATAD1, CYB5R1, COX5A, HADHA, ENDOG, CLPB, TIMM17A, SLIRP, MRPS26, ACSL4, NDUFS1, OPA1, ACSL3, HSPA9, DDX28, PNPT1, MMAB, PDHX, UQCRC2, MRPS24, TIMM21, UQCC1, ACAD9, MRPL51, PDK3, ATP5PF, HSPD1, SLC30A9, PGAM5, PDHB, TMEM65, UQCRH, MRPL21, TOMM22, ABCE1, TIMM22, HSD17B8, MRPL47, MICU2, COX6C, CISD3, RCN2, LONP1, RMDN3, PRDX1, PAM16, MRPS25, ACOT9, LYRM4, UQCRC1, MALSU1, PTRH2, P4HB, LRPPRC, GAPDH, TIMCC, TFAM, ALDH18A1, MRPS27, CKMT1A, FASTKD4, FASTKD2, NGRN, ATP5F1C, ATP5F1A, WARS2, GTPBP10, TRMT10C, BCKDK, DNAJC11, RPUSD3, RPS14, TIMM10, SAMM50, TRUB2, STOML2, CALR, NDUFS8, TIMM9, POLDIP2, RPS18, MCAT, MTPAP, MRPL27, MCU, MRPL35, MRPS34, VDAC3, CRYZ, MRPS9, ATP5PB, SCO2, MRPL2, MRPL23, HAX1, MRPL1, DBT, CHCHD1, MT-CO2, VWA8, MRPS31, PUSL1, MRPL16, MICU1, HNRNPK, POLG, PUS1, TOMM40, ECI2, PRDX3, NIPSNAP1, PKM, FKBP8, SSBP1, GUF1, ATP5MG, NDUFAF2, SLC25A6, TRAP1, PDHA1, MTERF3, HSPE1, MRPL54, DARS2, MRPL58, MRPL40, MRPS11, HARS2, METTL17, NDUFA5, MRPS6, TIMM23, MRPL13, MRPL45, MRPL50, MRM3, NDUFB11, TXNDC12, NDUFS2, DIABLO, MRPL12, SFXN1, MRPL11, TIMM17B, RCC1L, DLAT, DAP3, PRDX2, NDUFAF3, IMMT, ERAL1, RDH13, OXA1L, SLC25A3, RPL18A, MRPL38, MRPS16, CANX, MRRF, MRPL57, MRPL20, GADD45GIP1, RARS2, MRPS14, NDUFS3, MRPS15, RPL3, GRSF1, COX5B, DLST, MRPL15, NDUFA9, PHB2, FOXRED1, SDHB, MRPS18C, TUFM, SARS2, MRPL53, YME1L1, RUVBL2

Column: JCB_202305087_TableS5.xlsx-STOML2-CLPB_dKO_IP-Gene_names
Genes (433): TIMM10, UQCRC2, OCIAD1, NT5DC2, NDUFB4, NIPSNAP1, MICOS13, MRPS22, COX6C, PGAM5, SAMM50, COA3, CHCHD4, SLC25A32, PLGRKT, MRPL34, MTX1, MRPS26, NDUFS6, IBA57, NDUFAB1, AGPAT5, SLC25A24, SSBP1, ACAT1, LRPPRC, LONP1, YME1L1, NNT, MRPS5, VDAC3, ELAC2, MRPL18, ATP5F1B, IMMP2L, FASTKD2, TFAM, NDUFA3, ALDH18A1, MRM3, NDUFAF4, MRPS14, HSPA9, GAPDH, MRPL28, HSPE1, NDUFS1, MRPL9, MRPS2, MFN2, ATP5MK, GTPBP6, MRM1, MRS2, NDUFS2, MCAT, ADCK2, COX7A2L, MRPL14, PYCR2, HIGD1A, UQCRB, CBR4, ABCD3, KGD4, NIPSNAP2, MCU, MRPS34, TRAP1, NDUFAF2, COA6, PPIF, ACOT9, SLC25A19, MRPS17, SLC30A9, NDUFA11, MRPS11, UQCRH, MRPL51, TMEM11, PTCD2, ABCB10, MRPL46, NDUFV2, SCO2, AKAP1, TOMM40, MTX2, TRMT10C, NDUFA13, MRPL52, MRPS18B, RARS2, ATP5F1A, NDUFB8, METTL15, MRPS31, NGRN, COASY, CYB5R3, FASTKD3, NDUFA5, TIMM8A, MYO19, MRPS33, TFB1M, FOXRED1, TMEM177, COX7A2, AUH, MRPL44, MRPS21, MRPL35, EXOG, YARS2, NSUN4, NDUFS7, NDUFAF1, MRPL3, POLG, DLAT, TIMM21, DHRS7B, STOML2, NDUFA10, ATAD3B, VDAC2, COX15, PNPT1, RPUSD3, PARL, DLST, IARS2, MRPS23, HADHA, RPUSD4, FASTKD5, SLC25A6, LYRM4, LETM1, GRSF1, PHB1, SURF1, KIF5B, SARS2, SLC25A13, ACAD9, SLC25A10, MRPS18C, SDHB, RHOT2, MRPL30, NDUFS8, ATP5PB, MRPL33, METTL17, MRPS18A, ATP5MG, PISD, NDUFB1, EXD2, MT-CO2, COX6B1, ATP5F1D, ATAD1, ATP5IF1, SLC25A4, PAM16, MRPS30, SCO1, CRYZ, RDH14, GTPBP10, TFB2M, HSPD1, MRPS35, MRPL22, DARS2, VAPB, NDUFAF3, CHCHD1, PDHA1, NOA1, MRPL24, NDUFA8, OPA1, MRPL32, DLD, PRORP, RDH13, MRPL47, MRPS7, IDH2, PDK3, NSUN2, ECSIT, TOMM22, AIFM1, HADHB, MRPL54, UQCRC1, NDUFA9, TIMM29, PUS1, SHMT2, SLIRP, PYCR1, GPD2, PABPN1, NME4, MRPL42, NT5DC3, ATP5F1C, PABPC1, TIMM22, TMEM65, HSD17B4, SLC25A5, PRDX2, UQCC4, CHCHD3, PPP1CC, TRUB2, NDUFB10, KARS1, LETMD1, MRPL19, MRPS28, NFS1, MTFR2, MPV17L2, MRPL48, APEX1, NLRX1, RMDN3, FKBP8, TMEM126A, ECH1, HCCS, SPG7, PTRH2, ACLY, FASTKD1, PDK1, MRPL58, ACSL1, RMND1, TIMM8B, ECHS1, DNAJA3, MTFMT, WARS2, MTHFD2, MRPL15, SFXN1, MRPL10, MRPL43, SLC25A11, PRDX4, CPOX, PRDX3, MTCH1, PTCD1, HSDL2, HSD17B10, PDK2, SND1, ACSL4, IMMT, CS, COA5, CISD2, POLRMT, TUFM, ATP5ME, RBFA, AFG3L2, FTH1, NDUFB7, MRPL49, PRDX5, UQCC1, LACTB, MGST1, BCKDK, AURKAIP1, MRPL41, OCIAD2, ABCB7, DIABLO, TARS2, MTPAP, FECH, TMX1, GPX4, TIMMDC1, MRPS27, HTRA2, MRPS15, MTHFD1L, UQCRQ, COX4I1, UQCC2, RCC1L, ACADVL, SMIM8, MRPL2, MTERF3, MRPS12, ERAL1, MRPL38, GADD45GIP1, MRPL57, VDAC1, SYNJ2BP, MARCHF2, ME2, ATP5PF, RHOT1, DNAJC11, PKM, MRPL20, MARCHF1, AGK, NDUFB3, MICU2, MRPS25, ATP5MF, DNAJC19, MRPL13, ALDH3A2, DDX28, COMTD1, MRPS24, MRPL11, MRPL4, HSD17B8, MRPL39, CYB5B, TIMM10B, SLC25A3, CMC2, MRPL1, SUPV3L1, ATP5PO, TIMM13, VWA8, MRPL53, NDUFB9, OXA1L, ECI2, MRPL17, NDUFS5, TIMM44, MRPL27, TIMM9, TIMM17A, MGST3, MRPS6, MDH2, PRKACA, ACSF3, FASN, TIMM50, GHITM, MRPL37, COX5B, HAX1, ENDOG, HARS2, CLPX, UQCR10, TAMM41, GSR, COX5A, MRPS16, MRPL23, MICU1, DAP3, COX11, MRPS9, MRPL55, DHODH, TIMCC, CKMT1A, NDUFA2, RAB7A, CANX, AK2, MTO1, MRPL12, POLDIP2, ATAD3A, C1QBP, PDHB, PTCD3, MRPL40, TEFM, MTIF2, MTCH2, APOO, TIMM17B, PUSL1, PDF, NDUFB11, CARS2, APOOL, MRPL21, NDUFB6, MT-CO3, COXFA4, MRPS10, MALSU1, NDUFB5, NDUFS3, MTIF3, FASTKD4, PHB2, MRPL50, TMEM70, DCAKD, SFXN4, SDHA, ATP5PD, OAT, MRPL16, TOMM70, FAM162A, DHX30, SLC25A1, GUF1, CAT

Column: JCB_202305087_TableS5.xlsx-CLPB-STOML2_dKO_IP-Gene_names
Genes (344): NDUFA3, NDUFC2, COASY, TUFM, WARS2, ATP5PB, NSUN4, NFS1, MICU2, NDUFB4, MRPL22, MRPS24, GHITM, TIMM8B, MRPL37, MRPS18C, PDK3, TRAP1, ME2, MRPL46, NSUN2, COA7, NDUFB3, MTX1, MRPS22, TIMM17B, MRPL40, UQCRC1, AGK, NGRN, SND1, ALDH3A2, MTERF3, GADD45GIP1, COX5A, ATP5F1B, CISD2, SLC25A4, OCIAD2, MRPL16, MTCH2, DLAT, SLC25A10, MRPS6, MRPL12, SLC25A1, MRPL11, MTHFD2, MTX2, SHMT2, MRPL43, UQCRB, LONP1, SLC25A11, DHX30, MRPS10, ATP5F1C, ECSIT, HADHB, HSD17B4, TRUB2, PDF, MRPS34, MRPS23, COA5, VDAC1, CHCHD3, MRPL1, TMX1, FASN, NLRX1, ECI2, DARS2, MRPS35, MRPL32, MRPS21, ACADVL, SLC25A6, PTCD3, ATP5PD, ENDOG, RPUSD4, PUS1, PUSL1, HSDL2, CPOX, MRPS31, MRPS5, MRPS15, NDUFA10, COXFA4, ADCK2, HAX1, DLST, ACOT9, SLC25A13, MRPL3, AKAP1, NME4, MRPL20, PARL, CRYZ, MRPL54, HSD17B10, NDUFS6, NOA1, MTIF2, LYRM4, MRPL53, RARS2, DDX28, METTL17, UQCRH, CLPX, DIABLO, SCO2, HSPA9, TIMMDC1, MRPS16, PHB1, VDAC2, NDUFS5, RAB7A, PDHB, METTL15, CLPB, MRPL42, MRPL2, MRPL17, NDUFA11, MGST3, MRPS12, DLD, UQCRC2, MRPS14, CKMT1A, ATAD3B, NDUFB10, NIPSNAP2, MTHFD1L, MRPS33, MRPS25, CS, ABCD3, PRDX4, MRPL30, SLC25A3, ACAT1, NDUFA13, MALSU1, DNAJA3, ECH1, MRPL51, TOMM22, PRDX3, NDUFV1, MRPL39, KGD4, TOMM20, ATP5F1A, ABCB7, ACLY, C1QBP, MRPL38, MRPL23, SARS2, HSPD1, PKM, GUF1, GRSF1, GTPBP10, KARS1, MTCH1, ATP5MG, KIF5B, MRPS11, MICU1, MRPL34, MRPS28, TIMM13, NDUFS7, SNAP29, MRPL18, PDHA1, NDUFAF3, ALDH18A1, COX6B1, LACTB, HTRA2, TIMM21, NDUFA8, ATP5PF, NDUFAF4, DAP3, APOO, OCIAD1, TTC19, MRPL4, LETM1, PHB2, DNAJC19, NDUFS2, MRPL13, MRPL41, MDH2, MRPS30, TOMM70, IARS2, PDK1, AFG3L2, RMND1, PNKD, MRM3, PYCR2, SFXN1, PGAM5, MRPS18B, MRPS7, TOMM40, POLRMT, MRPL27, FASTKD1, SLC25A5, RDH13, MRPL57, MRPL24, MRPS27, RBFA, COA3, OXA1L, FKBP8, NDUFAB1, ERAL1, TIMM50, PYCR1, OGDH, PRDX2, PMPCA, CARS2, MRPL44, GAPDH, PABPN1, VDAC3, MRPS17, MRPL35, YARS2, FASTKD3, RCC1L, FECH, YME1L1, SLIRP, SUPV3L1, NT5DC2, HIGD1A, TIMCC, ATAD3A, MT-CO2, HARS2, GPX4, MRPS18A, GPD2, NDUFS8, SLC30A9, MRPL33, UQCRQ, SAMM50, MRPS26, MRPL9, PTRH2, MRPL47, HSPE1, SCO1, MRPL49, COX5B, NDUFS3, ACAD9, HADHA, MRPS9, FASTKD4, MCU, MRPL21, TIMM23, ATAD1, PTCD1, TFAM, TFB1M, TMEM11, MARCHF1, MRPL48, COA4, IBA57, TIMM29, MRPL55, MRPL14, PAM16, NIPSNAP1, NDUFA9, MRPL28, MRPS2, AK2, MRPL50, MRPL15, LDHB, FASTKD5, NDUFA5, ATP5PO, MRPL19, MRPL58, ECHS1, ACSL4, LRPPRC, HCCS, NDUFB6, EXOG, TOMM5, NDUFS1, IMMT, PABPC1, MTPAP, NDUFB7, RMDN3, ELAC2, COX11, TRMT10C, NT5DC3, CANX, RPUSD3, SSBP1, VWA8, CHCHD4, SERAC1, MRPL10, AIFM1, OPA1, FASTKD2, COX4I1, VAPB, COX6C, MCAT, BCKDK, RDH11, CDK5RAP1, PNPT1, PTCD2

Column: JCB_202305087_TableS5.xlsx-CLPB-HAX1_dKO_IP-Gene_names
Genes (371): SFXN1, MGST1, PKM, PUS1, MRPS21, MRPL10, HSD17B4, LETM1, ALDH18A1, TIMM44, UQCRC1, MRPL58, PMPCA, PAM16, DNAJC19, MRPL13, PYCR2, SND1, FASN, ENDOG, COX11, ATAD3A, PARL, ACAD9, MRPL57, PRDX5, MCAT, MTPAP, SLC30A9, COX6C, MRPS30, NT5DC3, MRPL24, CHCHD4, PNKD, SLC25A6, PPP1CC, OCIAD1, TAMM41, MRPL55, KIF5B, EXOG, CISD2, STOML2, NDUFA8, TIMM8A, PDF, MRPL40, DAP3, UQCRQ, SNAP29, HSPD1, FASTKD5, SLC25A3, NDUFS2, NDUFA9, MRPL21, AURKAIP1, UQCRB, PRDX4, PISD, ACAT1, MRPL19, GADD45GIP1, TIMM21, MRPS25, MRPL14, TIMM9, RMND1, TIMM13, FKBP8, MRPS27, PNPT1, CBR4, LYRM4, COA7, MTARC1, YARS2, MRM3, FECH, ABCD3, MRPS23, MRPS26, MRPL28, MICU1, HCCS, MRPS2, CISD1, TIMM23, ECH1, MRPL27, NDUFA5, CLPX, COX5A, PABPN1, ATP5PB, OGDH, UQCR10, MRPS17, MRPS31, KGD4, MRPL39, POLRMT, TIMM29, DLAT, NDUFAF3, MTIF2, MRPL15, NDUFS6, PDHA1, TFB1M, MRPS10, ALDH3A2, PDK3, MTERF3, GAPDH, COX18, MRPL43, MRPL23, AGK, MDH2, HIGD1A, MRPS5, MCU, COX5B, NDUFA13, MRPL52, METTL17, PTCD1, ATP5PD, MRPL16, TOMM22, TIMM17B, ACOT9, COX6B1, MRPL44, LRPPRC, RARS2, ECSIT, CHCHD1, NDUFS5, ATP5F1C, HAX1, DHRS7B, NDUFB4, NDUFB11, MRPL20, CHCHD3, NFS1, TOMM20, GPX4, NIPSNAP2, COA3, NOA1, VARS2, PGAM5, MTHFD2, COX4I1, PHB1, IMMT, TIMM50, MRPS6, DARS2, ERAL1, MRPS11, NDUFV2, CRYZ, FASTKD4, CLPB, AGPAT5, AKAP1, MRPL11, PTCD2, KARS1, PHB2, OXA1L, RMDN3, MRPS12, PYCR1, PCCB, RPUSD3, DHX30, NDUFAF4, MRPL42, RAB5C, TIMCC, UQCRH, SLC25A5, MRPL22, MRPL41, MRPS18B, PRDX2, CANX, MRPL47, CPOX, COA5, MTCH1, TMX1, MRPL30, MT-CO2, NSUN2, MRPL53, TIMM8B, LONP1, MCCC2, MT-CO3, NDUFS3, PDHB, CKMT1A, RBFA, SLIRP, ELAC2, NDUFA10, DLD, MRPL12, MRPL4, GTPBP10, CARS2, TTC19, SARS2, COX15, MRPL17, MRPS14, MRPS9, VWA8, TRUB2, ACSL4, HTRA2, HSD17B10, MTX1, ACLY, EXD2, UQCC2, LIG3, MTCH2, DDX28, DNAJA3, HADHA, MRPS24, LACTB, HSDL2, MRPL2, MRPL48, WARS2, HSPE1, RAB7A, APEX1, MRPL34, CHCHD10, CS, FASTKD3, AK2, MRPL51, NIPSNAP1, DCAKD, SLC25A1, ATAD3B, TRMT10C, MRPS22, SCO2, SSBP1, MRPS34, MRPS35, NDUFAF2, RCC1L, PDK1, MRPL46, DLST, MRPS28, MRPL49, GHITM, AIFM1, MRPS33, NDUFAB1, ATP5F1A, MRPL18, APOO, MRPL37, COXFA4, SUPV3L1, VDAC3, VDAC1, IARS2, UQCRC2, NDUFA12, MALSU1, FASTKD2, PRORP, RHOT1, HADHB, PTRH2, DNAJC11, NDUFS1, VAPB, NLRX1, PLGRKT, TARS2, MRPL32, TMEM11, HARS2, NDUFB5, MRPS15, MTX2, TRAP1, CYB5R3, NSUN4, NDUFB1, TUFM, MRPL50, METTL15, MRPS18A, PABPC1, NDUFB7, MRPS16, ATP5PO, C1QBP, MRPL1, ME2, FASTKD1, MRPS7, NDUFS7, ECI2, NDUFB10, MRPL35, MGST3, TIMMDC1, DIABLO, MRPS18C, GPD2, TIMM10, NT5DC2, MICU2, HSPA9, SLC25A10, GRSF1, GUF1, MICOS13, BCKDK, OAT, MRPL54, ATP5PF, MRPL33, GOT2, VDAC2, TOMM70, TOMM40, MTHFD1L, TFAM, SHMT2, FAM162A, MRPL9, SDHA, NDUFB6, NME4, NDUFS8, MRPL3, ACADVL, SLC25A11, RDH13, SLC25A13, MRPL38, OPA1, SAMM50, PTCD3, AFG3L2, YME1L1, PRDX3, SLC25A4, ATAD1, ATP5F1B, RPUSD4
